Paper: PMC8812703
Source: Rummagene, which extracts columns of genes from supplementary tables. Genes are given as human symbols even where the study used another organism, and not in the table's order.

Column: medi-101-e28788.nxml--Names
Caption: correlated with CDCAs from ULCAN (R ≥ 0.5, P < .05). In addition, 253, 2**1**  Eighty-seven overlapping genes correlated with all the 6 CDCAs from ULCAN (R ≥ 0.5; P < .05)NUF2CDCA2CDCA3CDCA5CBX2CDCA8
Genes (6): CBX2, CDCA2, CDCA3, CDCA5, NUF2, CDCA8
